Gene lists read by software from the paper's tables and supplementary files (Rummagene). Names were converted to human gene symbols, whatever the organism studied; row order is not kept.

Genes (6): GAPDH, ELOVL1, SLC2A1, FABP3, PLIN2, SLC2A3
Column: 41598_2025_Article_88864.nxml-Table_2-Gene

Paper: PMC11808079
